Paper: PMC13740266
Source: Rummagene, which extracts columns of genes from supplementary tables. Genes are given as human symbols even where the study used another organism, and not in the table's order.

Column: 41698_2026_1531_MOESM1_ESM.pdf-2-Positive; 41698_2026_1531_MOESM1_ESM.pdf-5-Positive
Genes (7): BUB1 PRC1 CHEK1 SLCO1B3 NOX1 NEK2 CD274

Column: 41698_2026_1531_MOESM1_ESM.pdf-3-III-IV
Genes (6): NOX1 NEK2 BUB1 CHEK1 PRC1 SLCO1B3
